Paper: PMC10954666
Source: Rummagene, which extracts columns of genes from supplementary tables. Genes are given as human symbols even where the study used another organism, and not in the table's order.

Column: 41746_2024_1076_MOESM1_ESM.pdf-1-Unnamed_0
Genes (11): RUNX1 IKZF1 PHF6 BCORL1 IDH1 GATA2 BCOR TET2 EZH2 IDH2 CUX1

Column: 41746_2024_1076_MOESM1_ESM.pdf-2-WT1
Genes (15): JAK2 U2AF1 SMC3 KIT SF3B1 RAD21 CBL SMC1A CSF3R KRAS PTPN11 NRAS ZRSR2 SRSF2 NOTCH1
